Paper: PMC11926789
Source: Rummagene, which extracts columns of genes from supplementary tables. Genes are given as human symbols even where the study used another organism, and not in the table's order.

Column: cn4c00463_si_001.pdf-3-Abbreviation
Genes (32): AKR1A1 APOA2 APOA4 APOC1 APOD APOE APOH BASP1 CEND1 CFB CFH CNP COL1A2 COL3A1 COL4A2 CP CSRP1 DCD DSC1 EFHD2 FGA FGB FGG FLNC GDAP1 GMDS GPD1 HBG1 QDPR RPS9 SLC3A2 SPRR1B

Column: cn4c00463_si_001.pdf-3-Abbreviation_1
Genes (30): AMBP APCS ATP1B1 F2 KIF20B KNG1 KRT6A KRT77 LTF LYZ MBP NEFL NEFM NPTX1 PFN2 PIP PLG PLP1 S100A8 S100A9 SCIN SLC17A7 SPRR2E STXBP1 SYP TPPP3 TUBB3 TUBB4A UCHL1 VCAN

Column: cn4c00463_si_001.pdf-3-Abbreviation_2
Genes (12): ATP5IF1 ATP5PD CLTB COL6A2 CPNE7 FABP7 NES NNMT RAD23B SLC1A2 SNRPD3 TFRC
